Paper: PMC11187164
Source: Rummagene, which extracts columns of genes from supplementary tables. Genes are given as human symbols even where the study used another organism, and not in the table's order.

Column: CAM4-13-e7340-s001.docx-1-Gene
Genes (5): STK11 IDH1 FLCN BAP1 DICER1
